Source: Rummagene, which extracts columns of genes from supplementary tables. Genes are given as human symbols even where the study used another organism, and not in the table's order.

Genes (8): AXIN2, CCND1, CTLA4, GAPDH, HNF1A, JUN, LEF1, MFN2
Column: ol-18-03-2434.nxml--Gene
Caption: system (Applied Biosystems; Thermo Fisher Scientific, Inc.). The sequences of primers are presented in **Table I**  Reverse transcription-quantitative polymerase chain reaction primer sequencesMFN2CCND1CTLA4c-mycc-JunLEF1TCF1AXIN2GAPDH

Paper: PMC6676712
